Gene lists read by software from the paper's tables and supplementary files (Rummagene). Names were converted to human gene symbols, whatever the organism studied; row order is not kept.

Genes (5): ARHGEF15 C2 F5 MAB21L3 PLEKHM1
Column: 41598_2019_55499_MOESM1_ESM.csv--leaf_ID
Caption: Supplementary Dataset 1

Paper: PMC6923365
